Paper: PMC8055681
Gene lists read by software from the paper's tables and supplementary files (Rummagene). Names were converted to human gene symbols, whatever the organism studied; row order is not kept.

Column: 41598_2021_88029_MOESM17_ESM.xlsx-A-Symbol
Caption: the annotation data from Animal Transcription factor database33, which was mentioned in Supplementary Table **S9**  Supplementary Information 17
Genes (20): ASCL1 BACH2 JUN MAFF MAFG MAFK MEIS2 MEIS3 MSC NHLH1 NRL PBX2 PKNOX1 TFAP4 TGIF1 TGIF2 ZEB1 ZIC1 ZIC3 ZNF263

Column: 41598_2021_88029_MOESM17_ESM.xlsx-B-Symbol
Caption: the annotation data from Animal Transcription factor database33, which was mentioned in Supplementary Table **S9**  Supplementary Information 17
Genes (33): ASCL1 CTCFL E2F1 E2F3 E2F4 E2F6 EGR1 EGR2 EGR4 ESR1 FOXP1 IRF1 KLF14 KLF16 KLF5 KLF9 MSC MZF1 NHLH1 PAX5 PLAG1 RREB1 SP1 SP2 SP3 SP8 TFAP2A TFAP2B TFAP2C TFAP4 ZNF263 ZNF384 ZNF740

Column: 41598_2021_88029_MOESM17_ESM.xlsx-C-Symbol
Caption: the annotation data from Animal Transcription factor database33, which was mentioned in Supplementary Table **S9**  Supplementary Information 17
Genes (17): E2F3 EGR1 EGR2 KLF16 KLF5 KLF9 MZF1 NFKB1 PLAG1 RREB1 SP1 SP2 SP3 SP4 SP8 ZNF263 ZNF740

Column: 41598_2021_88029_MOESM17_ESM.xlsx-D-Symbol
Caption: the annotation data from Animal Transcription factor database33, which was mentioned in Supplementary Table **S9**  Supplementary Information 17
Genes (21): ASCL1 E2F3 EGR1 EGR2 INSM1 KLF16 KLF4 KLF5 KLF9 NRF1 PLAG1 RREB1 SP1 SP2 SP3 SP4 SP8 TFAP2A TFAP2C ZNF263 ZNF740

Column: 41598_2021_88029_MOESM17_ESM.xlsx-E-Symbol
Caption: the annotation data from Animal Transcription factor database33, which was mentioned in Supplementary Table **S9**  Supplementary Information 17
Genes (21): ASCL1 CTCFL E2F1 E2F3 EGR1 FOXI1 FOXP1 GLIS2 HINFP MXI1 MYC NHLH1 NRF1 SP1 SP2 TFAP2A TFAP4 ZIC3 ZIC4 ZNF263 ZNF384

Column: 41598_2021_88029_MOESM17_ESM.xlsx-F-Symbol
Caption: the annotation data from Animal Transcription factor database33, which was mentioned in Supplementary Table **S9**  Supplementary Information 17
Genes (27): ASCL1 E2F3 E2F4 E2F6 EGR1 EGR2 FOXP1 KLF16 KLF5 MSC MZF1 NFE2L2 NHLH1 PLAG1 RREB1 SP1 SP2 SP3 SP8 TFAP4 TFDP1 ZEB1 ZIC1 ZIC3 ZNF263 ZNF384 ZNF740

Column: 41598_2021_88029_MOESM15_ESM.xlsx-B-Coexpressing_DEGs
Caption: potential functions of the differentially expressing lncRNAs were predicted by co-expression analysis (Supplementary Table **S7**)  Supplementary Information 15
Genes (158): ABHD2 ACLY ACTN1 AGR2 ALDH18A1 ANGPTL7 APMAP AQP1 AQP5 ARFGEF1 ARHGEF38 ASNS ATF4 ATP8B1 AUH B2M BACE2 BPNT2 BTG2 CALR CD47 CD74 CDH1 CEP350 CITED4 CLDN1 CLIC6 CLINT1 CMPK1 COMT COPB2 COPE COX4I1 CPD CREB3L1 CRELD2 CSRP3 CYP2D6 DAD1 DAP DDX5 DIO2 DNAJC10 DOCK8 DSP DSTN DUSP7 EDF1 EEF1A1 EFHD1 EGR1 ELF3 EMP1 ENTPD3 EPCAM ERP44 ETV6 F5 FAM110C FAM3C FGL2 FMOD GAL3ST2 GALNT1 GALNT12 GATB GFPT1 GNPNAT1 GRHL1 HLF HPGDS HPS5 HSP90B1 HSPA5 IMPA2 IQGAP2 IRF8 ITPRID2 JCHAIN KCNE1 KCNJ2 KDELR2 KDELR3 KDM7A LAPTM5 LCN15 LCP1 LMO4 LPO LRRC26 LRRC8D LY6E LYZ MAN1A1 MATN3 MB MGAT3 MGAT4D MMP7 MT-ATP6 MT-ND4L MT-ND6 MYH7 MYL10 MYL2 MYOZ2 NANS NEFM NET1 NIPAL2 NOCT NR4A2 P4HB PADI2 PARP14 PIM3 PLXNC1 PSCA PTPRC RAB31 RGS1 ROS1 RPN1 RRBP1 S100A6 SCIN SDCBP SEC11C SEC16A SEC24D SEC61A1 SERP1 SERPINB2 SKP1 SLC12A2 SLC30A7 SLC31A1 SLC5A9 SPCS3 SPINT1 SRPRB SSR3 STMN2 STT3B TENT5A TF TFPI2 TMEM123 TNNC1 TRAM1 TSPO TXNDC5 UGDH VILL VIP XBP1 ZC3HAV1 ZDHHC9

Column: 41598_2021_88029_MOESM15_ESM.xlsx-F-Coexpressing_DEGs; 41598_2021_88029_MOESM18_ESM.xlsx-F-Gene
Caption: potential functions of the differentially expressing lncRNAs were predicted by co-expression analysis (Supplementary Table **S7**)  Supplementary Information 15
Genes (32): ADGRD1 ANXA5 ARVCF CD109 CNN3 CNP COL22A1 COL2A1 COL9A1 COMP DACT2 EMP1 FABP4 FMOD FN1 FSTL1 HBA1 HBM HTRA1 KLHL24 LOXL2 MBP MMP2 MPP1 NR4A3 OCM2 OGN PRELP TIMP4 TMSB4X VAT1 VIM

Column: 41598_2021_88029_MOESM18_ESM.xlsx-B-Gene
Caption: top-most miRNA based on target score for each gene was mentioned in Supplementary Table **S10**  Supplementary Information 18
Genes (251): ABHD2 ACBD3 ACLY ACTB ACTN1 AGR2 ALDH18A1 ANGPTL7 ANXA2 APMAP AQP1 AQP3 AQP5 ARF4 ARFGEF1 ARHGEF38 ASNS ATF4 ATP8B1 AUH AZIN1 B2M BACE2 BCAT1 BPNT2 BST1 BTG2 CALCOCO2 CALR CCDC25 CD164 CD47 CD74 CDH1 CEP350 CITED4 CKAP4 CLDN1 CLDN10 CLIC6 CLINT1 CLTC CMPK1 COMT COPB2 COPE CORO1C COX4I1 CPD CREB3L1 CREB3L2 CRELD2 CSRP3 CTSH CYP2D6 DAD1 DAP DDOST DDX5 DECR1 DIO2 DNAJC10 DOCK8 DSP DSTN DUSP7 EAF2 EDEM3 EDF1 EEF1A1 EFHD1 EGR1 EHF ELF3 ELF5 EMP1 ENTPD3 EPCAM ERP44 ESRP2 ETV6 EZR F5 FAM110C FAM3C FBXL5 FGFBP1 FGL2 FHL1 FMOD GAL3ST2 GALNT1 GALNT12 GATB GFPT1 GMDS GNE GNPNAT1 GOLM2 GRHL1 HACD3 HID1 HLF HM13 HPGDS HPS5 HSP90B1 HSPA5 HYOU1 IFIT5 IFITM3 IFRD1 IGLL1 IMPA2 IQGAP2 IRF8 ISCU ITPRID2 JCHAIN KCNE1 KCNJ2 KDELR2 KDELR3 KDM7A KRT19 KRT5 LAPTM5 LCN15 LCP1 LMAN1 LMO4 LPO LRRC26 LRRC8D LY6E LYZ LZTS3 MAN1A1 MATN3 MB MGAT3 MGAT4D MMP7 MSLN MT-ATP6 MT-ND4L MT-ND6 MYDGF MYH13 MYH7 MYL10 MYL2 MYL3 MYOZ2 NANS NEFM NET1 NIPAL2 NOCT NR4A2 NUCB2 P4HB PADI2 PARP14 PARVB PCSK1 PCYT1B PDE10A PDIA4 PDIA5 PDIA6 PDXK PIGR PIM3 PLCD1 PLEKHS1 PLSCR1 PLXNC1 PMM2 PNRC1 POU2AF1 PRDX4 PRR15 PSCA PTPRC RAB31 RASEF RBM47 RGS1 ROS1 RPL31 RPN1 RPS3 RRBP1 S100A6 SCIN SDCBP SDF2L1 SEC11C SEC16A SEC24D SEC61A1 SELENOF SERP1 SERPINB2 SHISA5 SKP1 SLC12A2 SLC1A4 SLC30A7 SLC31A1 SLC39A8 SLC5A7 SLC5A9 SLC60A1 SNTB1 SPCS3 SPINT1 SRPRA SRPRB SSR1 SSR2 SSR3 STMN2 STT3B SURF4 TENT5A TF TFPI2 TM9SF2 TMEM123 TMEM263 TMEM59 TNNC1 TNNI1 TPM3 TRAM1 TSPAN1 TSPO TXNDC5 UBE2J1 UGDH USO1 VILL VIP VNN1 XBP1 ZC3H13 ZC3HAV1 ZDHHC9 ZNFX1

Column: 41598_2021_88029_MOESM16_ESM.xlsx-B-LEGHORN_6_DPC
Caption: details of all the QTLs associated with the DEGs were mentioned in Supplementary Table **S8**  Supplementary Information 16
Genes (144): ABHD2 ACTB ACTN1 AGR2 ANGPTL7 ANXA2 AQP3 ARHGEF38 ASNS ATF4 ATP8B1 AUH BCAT1 BST1 CD164 CD74 CKAP4 CLDN10 CLTC CMPK1 COPE CORO1C CPD CREB3L1 CREB3L2 CRELD2 CYP2D6 DAD1 DDOST DDX5 DIO2 DOCK8 DSP EAF2 EDEM3 EDF1 EGR1 ELF3 EMP1 ENTPD3 EPCAM EZR F5 FAM110C FAM3C FBXL5 FGFBP1 FHL1 GAL3ST2 GATB GFPT1 GMDS GNE GNPNAT1 GRHL1 HLF HM13 HPGDS HSP90B1 HSPA5 HYOU1 IFIT5 IFRD1 IGLL1 IQGAP2 IRF8 ISCU JCHAIN KDELR3 LCN15 LCP1 LMO4 LPO LRRC26 LRRC8D MAN1A1 MB MGAT3 MMP7 MYDGF MYH13 MYL10 MYL2 NANS NIPAL2 NR4A2 PADI2 PARP14 PARVB PCSK1 PDIA4 PDIA5 PIGR PIM3 PLCD1 PLEKHS1 PLXNC1 PMM2 PNRC1 POU2AF1 PTPRC RASEF RBM47 ROS1 RPS3 SCIN SDCBP SDF2L1 SEC16A SELENOF SERPINB2 SHISA5 SKP1 SLC12A2 SLC30A7 SLC31A1 SLC5A9 SNTB1 SPCS3 SPINT1 SRPRA SRPRB SSR1 SSR2 STMN2 SURF4 TENT5A TF TFPI2 TM9SF2 TMEM123 TMEM263 TMEM59 TRAM1 TSPAN1 TSPO TXNDC5 UBE2J1 UGDH USO1 VILL VIP VNN1 ZC3H13
